Paper: PMC13556231
Gene lists read by software from the paper's tables and supplementary files (Rummagene). Names were converted to human gene symbols, whatever the organism studied; row order is not kept.

Column: mbio.01482-26-s0002.xlsx-Sheet1-Unnamed_3
Genes (81): ACACA ACACB ACLY ACTB ALPI ARHGEF2 ATP2A1 ATP2A2 ATP5F1B CAND1 CANX CAT CCAR2 CHD3 CLPX CYFIP1 DHX30 DHX9 DIRAS2 EEF1A1 EEF2 ESYT1 FABP5 FASN GAPDH GART GCN1 GFAP H4C16 HNRNPU HSP90AA1 HSP90AB1 HSPA1A HYOU1 ITGA2B KRT78 LARS1 LGI2 LIG1 LONP1 LRP5 LRPPRC LYZ MATR3 MCCC1 MCM2 MSH6 MTHFD1 MYH9 MYO1G NAT10 NCAPG NNT NOMO1 NUP155 NXN PARP1 PC PCCA PCCB PIP PRKDC RPL18 RPL23 RPS3 RPS8 SMC2 SUPT5H TBCD TFRC TUBA1B TUBA3C TUBB TUBB4A TUFM TXN UBB VARS1 VCP WDR77 XPO5

Column: mbio.01482-26-s0002.xlsx-Sheet1-Unnamed_8
Genes (83): ABCC4 ACACA ACACB ACTB ANK1 ATP11B ATP1A1 ATP2B1 AXL CAD CCT2 CD36 CD46 CDH1 CKAP5 CPD CTNNB1 CTNND1 DIRAS2 DNAJC13 DYNC1H1 EEF1A1 F5 FASN FCGR2A FLNA GCN1 GFAP H1-4 H2BC12 HEPH HSP90AA1 HSP90AB1 HSPA1A HSPG2 IGF2R IGSF3 ITGA4 ITGB1 KRT78 LEPR LRP1 LRPPRC MCCC1 MYH10 MYH9 MYO1G NEO1 NOTCH2 NUMA1 OLFML1 PC PLXNA2 PRKDC PRPF8 PTPRC RBM39 ROBO1 RPL14 RPL18 RPL4 RPL7 RPL7A RPS2 RPS26 RPS3 RPS6 SDC4 SLC1A5 SLC4A1 SNRNP200 TFRC TLN1 TOP1 TRPV2 TUBA1B TUBA3C TUBB TUBB4A TUFM UBB VTN WDR77

Column: mbio.01482-26-s0002.xlsx-Sheet1-Unnamed_13
Genes (95): ACACA ACACB ACLY ACTB ALDOA ANXA1 ARHGEF2 ATP1A1 AXL CAD CAND1 CD36 CD46 CD47 CDH1 CNTN4 CTNNB1 DHX9 DIRAS2 EEF1A1 ENPP3 EPB41L2 EPHB4 ESYT1 EXOC4 F5 FASN FCGR2A GAPDH GART GFAP H2BC12 H4C16 HEPH HNRNPU HSP90AA1 HSP90AB1 HSPA1A HYOU1 IARS1 ICAM5 ITGA2B ITGA4 ITGA5 ITGAV ITGB1 JAK2 KIF5A KIT LARS1 LDLR LEPR LGI2 LONP1 LRP5 LRPPRC MATR3 MCM2 MYH2 MYH3 MYH7 MYH7B MYO1G NEDD4 NEO1 NOTCH2 PARP1 PC PGAM2 PRSS1 PRSS3 PTPRA RACK1 RBM12B RBM39 ROBO1 ROR2 RPL18 RPS2 SEMA4A SF3B3 SLC1A5 SLC4A1 SPN TBCD TFRC TRPV2 TUBA1B TUBA3C TUBB UBB UNC13D VTN XPO1 XPO5

Column: mbio.01482-26-s0002.xlsx-Sheet1-Unnamed_18
Genes (77): ACACB ACTB ACTN4 ALDOA ARF3 ATP5F1B AZGP1 BST2 CANX CD36 CD44 CDH1 COPG1 CTNNB1 CXXC4 DIRAS2 DNM2 DNM3 EEF1A1 EEF2 EIF4A1 ENG ESYT1 ESYT2 F5 GANAB GAPDH GART GFAP H4C16 HSP90AA1 HSP90AB1 HSP90B1 HSPA5 ITGA5 KEL LONP1 LRP5 MARS1 MCCC1 MCM4 MCM6 MMS19 MSH2 MTHFD1 MYO1G NEK9 NEO1 NOTCH2 NSUN2 PC PDCD6IP PIP PLEKHO2 PRDX2 PRSS3 PWP2 PYGB RPS2 RPS3 SEMA4A SFPQ SLC38A2 SLC3A2 SLC4A1 SPN STAT5A TFR2 TFRC TUBA1B TUBA3C TUBB UBB VCP VTN XPOT YWHAQ

Column: mbio.01482-26-s0003.xlsx-Sheet2-Unnamed_1
Genes (2344): AAAS AAK1 AARS1 AARS2 AARSD1 AASDHPPT ABCA1 ABCB1 ABCB10 ABCB11 ABCB6 ABCB7 ABCC1 ABCC4 ABCD1 ABCD3 ABCE1 ABCF1 ABCF2 ABCF3 ABHD11 ABHD14B ABHD16A ABHD16B ACAA1 ACACA ACACB ACAD9 ACADM ACADSB ACADVL ACAP2 ACAT1 ACLY ACO1 ACO2 ACOT7 ACOT8 ACOT9 ACOX1 ACP1 ACSL3 ACSL4 ACSS1 ACTA2 ACTB ACTL6A ACTN1 ACTN4 ACTR1A ACTR2 ACTR3 ACTR5 ADA ADAM10 ADAM17 ADAM22 ADAR ADARB2 ADCY7 ADD1 ADGRE2 ADGRE3 ADGRE5 ADGRV1 ADIPOR1 ADNP ADSL AFDN AFG3L2 AGFG2 AGPAT1 AGPAT5 AGPS AGTRAP AHCTF1 AHNAK AHSA1 AIFM1 AIMP1 AIMP2 AIP AK2 AK3 AK4 AKAP8 AKAP8L AKR1C2 ALDH16A1 ALDH18A1 ALDH1B1 ALDH4A1 ALDH5A1 ALDOA ALDOC ALG1 ALG11 ALG5 ALG8 ALYREF AMMECR1 AMPD2 ANK1 ANKHD1 ANKRD27 ANO6 ANPEP ANXA1 ANXA2 ANXA6 ANXA7 AP1B1 AP1G1 AP1M1 AP1S1 AP1S2 AP2A1 AP2A2 AP2B1 AP2M1 AP3B1 AP3D1 AP3M1 AP3S1 AP4E1 APEH APLP2 APOBEC3C APOBEC3D APOE APOOL AQR ARAF ARCN1 ARF3 ARF4 ARF6 ARFGAP2 ARFGEF2 ARHGAP1 ARHGAP18 ARHGDIA ARHGEF1 ARHGEF2 ARHGEF6 ARID1A ARL1 ARL13B ARL2 ARL6IP4 ARL6IP5 ARMC6 ARMCX3 ARVCF ASCC2 ASCC3 ASF1A ASNS ATAD3A ATAD3B ATG4B ATG9A ATIC ATL3 ATM ATP11B ATP11C ATP13A1 ATP1A1 ATP1A3 ATP1B1 ATP1B2 ATP1B3 ATP2A1 ATP2A2 ATP2B1 ATP2B4 ATP5F1A ATP5F1B ATP5F1C ATP5MC1 ATP5MF ATP5MG ATP5PB ATP5PD ATP5PO ATP6V0A1 ATP6V1A ATP6V1B2 ATP6V1C1 ATP6V1H ATP7A ATRN ATXN10 ATXN2 ATXN2L AUP1 AURKA AURKB AVL9 AXL B4GALT3 BACC1 BAG4 BAZ1B BCCIP BCKDHA BCL2L13 BCLAF1 BCR BDH1 BIRC6 BLVRA BLVRB BMP2K BMPR1A BMPR2 BMS1 BOLA2B BOP1 BRCA2 BRD9 BRIX1 BSG BST2 BTAF1 BTK BTN2A1 BTN3A2 BUB1B BUB3 BZW2 C11orf24 C11orf98 C16orf54 C19orf47 C1QBP C2CD5 C6orf120 CA1 CA2 CACYBP CAD CALM1 CALR CALU CAMK2B CAND1 CANX CAP1 CAPN1 CAPRIN1 CAPZA1 CAPZA2 CARM1 CARS1 CAST CAT CBFB CBR1 CBR3 CBS CBX1 CBX3 CBX8 CCAR2 CCDC47 CCNL1 CCNT1 CCNY CCRL2 CCT2 CCT3 CCT4 CCT5 CCT6A CCT7 CCT8 CD109 CD33 CD36 CD44 CD46 CD47 CD55 CD58 CD70 CD80 CD81 CD84 CD96 CD99L2 CDC16 CDC27 CDC37 CDC37L1 CDC42 CDC42BPA CDC42BPB CDC42SE2 CDC45 CDC50A CDC5L CDC73 CDCA5 CDH1 CDK1 CDK11B CDK12 CDK2 CDK4 CDK5 CDK5RAP1 CDK6 CDS2 CELSR2 CEMIP2 CENPV CERS2 CFAP298 CFL1 CHAF1A CHAF1B CHCHD3 CHD1 CHD2 CHD3 CHD4 CHD7 CHD8 CHEK1 CHERP CHMP4B CHORDC1 CHST11 CHTOP CHUK CIAO2B CIP2A CIRBP CKAP2 CKAP5 CLASP2 CLIC1 CLIC2 CLINT1 CLNS1A CLPB CLPP CLPTM1L CLPX CLTC CLTCL1 CLU CMAS CMBL CMPK1 CNBD2 CNDP2 CNN2 CNNM3 CNOT1 CNOT12 CNP CNPY3 CNRIP1 CNTN4 COASY COIL COLGALT1 COMMD4 COPA COPB1 COPB2 COPG1 COPG2 COPS2 COPS4 COPS8 COPZ1 CORO1A CORO1C CORO7 COX11 COXFA4 CPD CPNE1 CPQ CPSF1 CPSF6 CPSF7 CPT1A CPVL CREG1 CRKL CRYBG3 CS CSDE1 CSE1L CSNK2A1 CSNK2A2 CST3 CSTB CTBP2 CTDP1 CTNNA1 CTNNA2 CTNNB1 CTNND1 CTPS1 CTR9 CTSA CTSB CTSC CTSH CTTN CUL1 CUL3 CUL5 CUTA CXADR CYB5B CYB5R3 CYFIP1 CYP20A1 CYRIB DAG1 DAP3 DARS1 DARS2 DBNL DCAF1 DCAF7 DCAKD DCBLD2 DCP1A DCPH1 DCTN1 DCTN2 DDB1 DDOST DDX1 DDX10 DDX11 DDX17 DDX18 DDX19A DDX20 DDX21 DDX23 DDX24 DDX27 DDX28 DDX39A DDX39B DDX3X DDX3Y DDX46 DDX47 DDX5 DDX50 DDX51 DDX52 DDX54 DDX6 DENND4A DENND4C DERL1 DERL2 DGAT1 DHCR7 DHFR DHX15 DHX29 DHX30 DHX33 DHX34 DHX37 DHX9 DIAPH1 DIMT1 DIP2B DIS3 DIS3L DLAT DLD DLST DMAP1 DMD DNAJA1 DNAJA2 DNAJB1 DNAJC10 DNAJC11 DNAJC13 DNAJC19 DNAJC5 DNAJC7 DNASE1L1 DNM1L DNM2 DNM3 DNMT1 DNPH1 DOCK11 DOCK8 DOK1 DPM1 DPP3 DPP7 DPP9 DPY30 DRG1 DSG2 DSTN DUS3L DUT DVL2 DYNC1H1 DYNC1I2 DYNC1LI1 DYNLT1 DYSF EARS2 EBNA1BP2 ECE1 ECH1 ECHDC1 ECHS1 ECI2 ECPAS ECSIT EDC3 EDC4 EED EEF1A1 EEF1B2 EEF1D EEF1E1 EEF1G EEF2 EFL1 EFNB1 EFTUD2 EHBP1L1 EHD1 EHD2 EHD4 EI24 EIF2A EIF2AK2 EIF2B1 EIF2B2 EIF2B3 EIF2B4 EIF2B5 EIF2D EIF2S1 EIF2S2 EIF2S3 EIF3A EIF3B EIF3C EIF3D EIF3E EIF3F EIF3G EIF3I EIF3L EIF3M EIF4A1 EIF4A3 EIF4G1 EIF4G2 EIF5A ELAC2 ELAVL1 ELOVL5 ELP1 ELP4 EMC1 EMC4 EMD EMILIN2 ENG ENO1 ENPP3 EPB41 EPB41L2 EPDR1 EPHA2 EPHB3 EPHB4 EPHB6 EPM2AIP1 EPRS1 EPS15 EPS15L1 ERAL1 ERAP1 ERBIN ERCC6L ERGIC2 ERI1 ERLIN1 ERLIN2 ERMAP ERMP1 ERP29 ERP44 ERVK3-1 ESYT1 ESYT2 ETF1 ETFA ETFB EVI5L EWSR1 EXOC3 EXOC8 EXOSC10 EXOSC3 EXOSC8 EYA3 EZH2 EZR F11R F2RL3 F5 FADS2 FADS3 FAF2 FAM120A FAM171A1 FAM234B FANCI FARP2 FARSA FARSB FASN FASTKD2 FASTKD4 FASTKD5 FAT1 FAU FBL FBXL12 FBXO22 FBXO7 FCER2 FCGR2A FDFT1 FDXR FECH FEN1 FERMT3 FH FHOD1 FIP1L1 FKBP15 FKBP1A FKBP4 FKBP5 FKBP8 FLAD1 FLCN FLII FLNA FLNB FLOT1 FLOT2 FN1 FN3KRP FNTA FOXK2 FOXRED1 FRG1 FSCN1 FTSJ3 FUBP3 FUCA1 FUCA2 FURIN FUS FXR1 FYN FZD3 FZD5 FZD6 G3BP1 G3BP2 G6PD GAB1 GAB2 GAK GALC GANAB GAPDH GAPVD1 GARS1 GART GAS2L1 GAS6 GATAD2A GATAD2B GBA1 GBP4 GCAT GCDH GCLC GCLM GCN1 GCSAML GDAP2 GDI1 GDI2 GDPD5 GEMIN4 GEMIN5 GFAP GFM1 GFM2 GFPT1 GFUS GGA3 GGH GIGYF2 GIPC1 GK GLA GLB1 GLG1 GLMN GLRX5 GLS GLUD1 GLUL GMFG GMPPA GMPS GNA13 GNA14 GNA15 GNAI1 GNAI2 GNAI3 GNAO1 GNAQ GNAS GNAT3 GNAZ GNB1 GNL1 GNL2 GNL3 GNPAT GNS GOLIM4 GOLM1 GOLM2 GOLT1B GPAA1 GPC4 GPC6 GPHRA GPI GPKOW GPN3 GPT2 GRAP2 GRK6 GRWD1 GSK3B GSPT1 GSR GSTK1 GSTM3 GSTP1 GTF2H1 GTF2I GTF3C1 GTF3C2 GTF3C3 GTF3C4 GTF3C5 GTPBP1 GTPBP10 GTPBP3 GTPBP4 GTPBP6 GUF1 GYPA GYPC GZF1 H1-4 H2AC8 H2AX H2BC12 H4C16 HACD3 HACL2 HADHA HADHB HAT1 HAUS6 HAUS8 HBA2 HBD HBG1 HBS1L HCCS HCFC1 HDAC1 HDAC2 HDGF HDLBP HEMGN HEPH HERC2 HEXA HEXB HFE HK1 HK2 HLA-A HLA-B HLA-C HLCS HLTF HM13 HMBS HMGCS1 HMOX2 HNRNPA0 HNRNPA1 HNRNPA2B1 HNRNPA3 HNRNPAB HNRNPC HNRNPCL1 HNRNPD HNRNPDL HNRNPF HNRNPH1 HNRNPH2 HNRNPH3 HNRNPK HNRNPL HNRNPLL HNRNPM HNRNPR HNRNPU HNRNPUL1 HNRNPUL2 HP1BP3 HPF1 HSD17B10 HSD17B11 HSD17B12 HSD17B4 HSDL2 HSP90AA1 HSP90AB1 HSP90B1 HSPA13 HSPA1A HSPA4 HSPA5 HSPA8 HSPA9 HSPB1 HSPBP1 HSPD1 HSPG2 HSPH1 HTD2 HUS1 HUWE1 HYOU1 IARS1 ICAM2 ICAM4 ICAM5 ICMT IDH2 IDH3A IDH3B IDH3G IER3IP1 IFITM1 IFITM3 IFNAR2 IFNGR1 IGF1R IGF2BP2 IGF2BP3 IGF2R IGHMBP2 IGSF3 IGSF8 IKBKG IL18R1 IL1RAP IL27RA IL2RG ILF2 ILF3 ILK IMMT IMP4 IMPDH2 INF2 INPP5D INPPL1 INSR INTS12 INTS4 INTS7 IPO5 IPO7 IPO9 IQGAP1 IQGAP2 IQSEC1 IRF2BP1 IRF2BP2 ISOC2 ITCH ITGA2B ITGA4 ITGA5 ITGAV ITGB1 ITGB3 ITM2A ITPA ITPR2 JAG1 JAK2 JAM3 JMJD6 KARS1 KAT7 KATNB1 KCMF1 KCNK5 KDELR1 KDELR3 KDM1A KDM3B KDM5C KEAP1 KEL KHDRBS1 KHSRP KIAA0319L KIDINS220 KIF11 KIF15 KIF21A KIF22 KIF2A KIF2C KIF5A KIF5C KIFBP KIFC1 KIRREL1 KIT KLHL4 KLHL40 KMT2A KPNA1 KPNA2 KPNA3 KPNA4 KPNA5 KPNA6 KPNB1 KRI1 KRTCAP2 KSR1 KTI12 KYAT3 LAGE3 LAMP2 LAMTOR1 LAMTOR2 LAP3 LAPTM4A LARP1 LARP4 LARP4B LARS1 LARS2 LAS1L LBR LCLAT1 LCP1 LCP2 LDHA LDHB LDLR LDLRAP1 LEMD3 LENG8 LEPR LETM1 LGALS1 LGALS3BP LGALS8 LHFPL2 LIG1 LIG3 LILRA3 LIPA LMAN1 LMAN2 LMBRD2 LMF2 LMNA LMNB1 LNPEP LONP1 LPCAT1 LPCAT3 LPIN3 LRBA LRCH3 LRCH4 LRIG1 LRP1 LRP5 LRP6 LRPPRC LRRC40 LRRC57 LRRC59 LRRC8A LRRC8C LRRC8D LRRC8E LRTM3 LSM12 LSM2 LSM5 LSS LTV1 LUC7L LUC7L2 LUC7L3 LUZP1 LYAR LYN M6PR MACO1 MACROD1 MACROH2A1 MAD2L1 MAGED2 MAIP1 MAN1B1 MAOA MAP1S MAP2K1 MAP2K2 MAP2K3 MAP4 MAP4K4 MAP7D1 MAPK13 MAPKAPK3 MAPRE1 MAPRE2 MARK2 MARK3 MARS1 MAT2A MAT2B MATR3 MAVS MBD3 MBOAT2 MBOAT7 MCCC1 MCCC2 MCM2 MCM3 MCM4 MCM5 MCM6 MCM7 MCMBP MDC1 MDH2 MDN1 ME2 MECP2 MED14 MED19 MED23 MED24 MELTF MEN1 MEPCE METAP2 METTL13 MFAP1 MFAP3 MFGE8 MFN2 MGRN1 MGST1 MGST3 MIA MIA3 MICA MICOS13 MKI67 MKKS MLC1 MLEC MMACHC MMS19 MOCS3 MORC2 MORC3 MPC2 MPDU1 MPP1 MPST MPV17 MPZL1 MRI1 MRPL14 MRPL2 MRPL20 MRPL21 MRPL22 MRPL3 MRPL37 MRPL4 MRPL41 MRPL44 MRPL45 MRPL49 MRPS14 MRPS17 MRPS18B MRPS22 MRPS27 MRPS28 MRPS31 MRPS34 MRPS35 MRPS5 MSH2 MSH6 MSN MT-CO1 MT-CO2 MT-ND1 MT-ND6 MTA1 MTA2 MTCH2 MTFP1 MTHFD1 MTHFD1L MTHFD2 MTIF2 MTO1 MTOR MTPAP MTPN MTREX MTSS1 MTX1 MUC1 MYADM MYBBP1A MYCBP2 MYD88 MYH10 MYH9 MYL12B MYL6 MYL6B MYO18A MYO19 MYO1D MYO1G MYO6 MYO9B NAA10 NAA15 NAA30 NAA40 NAA80 NAB2 NACA NADK2 NAE1 NAMPT NAP1L1 NARS1 NARS2 NAT10 NBAS NBEAL2 NCAM2 NCAPD2 NCAPD3 NCAPG NCAPH NCBP1 NCKIPSD NCLN NCOA2 NCR3LG1 NCSTN NDC1 NDFIP1 NDUFA10 NDUFA12 NDUFA13 NDUFA2 NDUFA5 NDUFA6 NDUFA9 NDUFAF7 NDUFB11 NDUFB4 NDUFS1 NDUFS2 NDUFS3 NDUFS4 NDUFV1 NDUFV2 NECAP2 NECTIN1 NECTIN2 NEDD4 NEK9 NELFB NEO1 NEU3 NFATC1 NFATC2 NFS1 NGLY1 NHERF1 NIBAN1 NIBAN2 NIPBL NIPSNAP1 NKRF NMD3 NMNAT3 NNT NOC2L NOC3L NOC4L NOL10 NOL6 NOMO1 NONO NOP14 NOP2 NOP56 NOP58 NOP9 NOSIP NOTCH2 NPEPPS NPLOC4 NPM1 NRP2 NSDHL NSF NSUN2 NT5C3A NT5DC1 NTPCR NUBP2 NUCB2 NUCKS1 NUCLEOLIN NUDC NUDCD2 NUDT16L1 NUDT4 NUF2 NUMA1 NUP107 NUP133 NUP153 NUP155 NUP160 NUP188 NUP205 NUP210 NUP214 NUP35 NUP50 NUP85 NUP88 NUP93 NUP98 NXF1 NXF2B NXN OAT OBI1 OCIAD1 OGA OGT OLFML2A ORC3 OSBP OSBPL3 OSBPL6 OSBPL8 OSGEP OTUB1 OTULIN OXCT1 OXSR1 P4HA1 P4HB PABPC1 PABPN1 PAFAH1B1 PAFAH1B3 PAICS PAK1 PALM2AKAP2 PAM16 PANK2 PANK4 PANX1 PAPOLA PAPOLG PARP1 PARP14 PATL1 PC PCBP1 PCBP2 PCBP3 PCCA PCCB PCIF1 PCK1 PCK2 PCM1 PCMT1 PCNA PCYT2 PDCD11 PDCD6 PDCD6IP PDE12 PDHA1 PDHB PDIA3 PDIA4 PDIA6 PDS5A PDS5B PDXDC1 PDZD11 PEBP1 PEF1 PELO PELP1 PES1 PEX11B PFAS PFKL PFKM PFKP PFN1 PGAM5 PGD PGK1 PGLS PGRMC2 PHB1 PHB2 PHF10 PHF3 PHF6 PHGDH PIAS1 PICALM PIEZO1 PIGK PIGS PIGU PIK3R4 PIP5K1A PITRM1 PKLR PKM PKMYT1 PKN1 PKP4 PLAA PLAUR PLBD2 PLD3 PLEKHG4 PLEKHO2 PLIN2 PLIN3 PLK1 PLOD1 PLOD3 PLPP6 PLPPR5 PLSCR3 PLVAP PLXNA1 PLXNA4 PLXNB2 PLXNB3 PLXND1 PMPCB PNP PNPLA6 PNPT1 POGZ POLA1 POLD1 POLD2 POLD3 POLDIP3 POLR1B POLR1C POLR2A POLR2B POLR2C POLR2E POLR2H POLRMT POM121C PPA2 PPFIA1 PPIA PPIB PPIF PPIL2 PPIL4 PPIP5K2 PPME1 PPOX PPP1CA PPP1R12A PPP2R1A PPP2R1B PPP2R2A PPP6C PPP6R1 PPP6R3 PPT1 PQBP1 PRAF2 PRB2 PRCP PRDX1 PRDX2 PRDX3 PRDX4 PRDX5 PRDX6 PREB PRG2 PRH2 PRIM1 PRKAA1 PRKAB2 PRKACA PRKAG1 PRKAR1A PRKAR2A PRKAR2B PRKCB PRKCSH PRKD2 PRKDC PRMT1 PRMT6 PRNP PROCR PRPF19 PRPF3 PRPF31 PRPF38A PRPF4 PRPF40A PRPF6 PRPF8 PRPS1 PRPS2 PRPSAP1 PRPSAP2 PRR3 PRRC2A PRRC2C PRSS1 PRSS21 PRSS3 PRSS57 PRSS8 PSAT1 PSEN1 PSIP1 PSMA1 PSMA2 PSMA5 PSMA7 PSMB1 PSMB3 PSMB4 PSMB6 PSMC1 PSMC2 PSMC3 PSMC4 PSMC5 PSMC6 PSMD1 PSMD11 PSMD12 PSMD13 PSMD14 PSMD2 PSMD3 PSMD4 PSMD6 PSMD7 PSMD8 PSME2 PSMF1 PSMG1 PSMG3 PSPC1 PTBP1 PTBP3 PTDSS1 PTGES3 PTGR3 PTGS1 PTGS2 PTPMT1 PTPN1 PTPN2 PTPN23 PTPN6 PTPN7 PTPRA PTPRC PTPRD PTPRF PTPRJ PTPRQ PTPRS PTRH2 PUF60 PUM1 PURA PUS1 PUS3 PUS7 PVR PWP2 PYCR1 PYCR2 PYGB PYGL QARS1 QKI QRICH1 QTRT1 QTRT2 RAB10 RAB11B RAB11FIP1 RAB13 RAB14 RAB18 RAB1A RAB1B RAB27A RAB27B RAB2A RAB30 RAB33A RAB35 RAB3D RAB3GAP1 RAB5A RAB5C RAB6A RAB7A RAB8A RABGAP1L RABL6 RAC2 RACK1 RAD21 RAD50 RAE1 RAF1 RALGPS1 RALYL RAN RANBP1 RANBP2 RANBP6 RANGAP1 RAP1B RAP2A RAP2B RAP2C RAPGEF6 RARS1 RARS2 RAVER1 RB1 RBBP4 RBBP7 RBFOX2 RBM14 RBM15 RBM19 RBM26 RBM39 RBM4B RBMX RCC1 RCC1L RCC2 RCL1 RCN1 RCN2 RCOR1 RCOR3 RDH10 RDH11 RDH13 RECQL RECQL5 REEP2 RELA RER1 RFC1 RFC2 RFC4 RFC5 RHBDD1 RHEB RHOG RHOT1 RHOT2 RIC8A RICTOR RIF1 RING1 RIOK2 RIOX2 RNASET2 RNF123 RNF40 RNH1 RNPS1 RO60 ROBO1 ROBO2 ROR2 RPA1 RPA3 RPAP1 RPAP3 RPL10 RPL11 RPL12 RPL13 RPL13A RPL14 RPL15 RPL17 RPL18 RPL18A RPL19 RPL21 RPL22 RPL23 RPL23A RPL24 RPL26 RPL27 RPL27A RPL28 RPL29 RPL3 RPL31 RPL32 RPL35 RPL35A RPL37A RPL38 RPL4 RPL5 RPL6 RPL7 RPL7A RPL8 RPLP0 RPLP1 RPLP2 RPN1 RPN2 RPRD1A RPRD1B RPS10 RPS13 RPS14 RPS15A RPS16 RPS17 RPS18 RPS19BP1 RPS2 RPS23 RPS24 RPS26 RPS27 RPS28 RPS3 RPS3A RPS4X RPS4Y1 RPS5 RPS6 RPS6KA1 RPS6KA2 RPS6KA3 RPS6KB2 RPS7 RPS8 RPS9 RPSA RPTOR RPUSD3 RPUSD4 RRAGA RRAS RRBP1 RRP12 RRP1B RRP7A RRP8 RSF1 RSL1D1 RSRC1 RSU1 RTCA RTCB RTN4 RTN4RL2 RUFY1 RUNX1 RUSF1 RUVBL1 RUVBL2 RYBP SACK1A SACM1L SAE1 SAFB SAFB2 SAMHD1 SAMM50 SAP18 SAP30BP SAR1A SARNP SARS1 SARS2 SART1 SART3 SBNO1 SCAF4 SCAMP2 SCAMP3 SCAMP4 SCAP SCARB1 SCCPDH SCD SCFD1 SCML2 SCPEP1 SCRIB SCYL1 SDC4 SDCBP SDHA SDR39U1 SDSL SEC11A SEC11C SEC14L2 SEC16A SEC22B SEC23A SEC24A SEC24C SEC61A1 SEC63 SEH1L SEL1L SELENBP1 SELENOF SELENOO SELPLG SEMA4A SEMA4C SEMA4D SEMA7A SENP1 SENP3 SEPTIN2 SEPTIN6 SEPTIN7 SEPTIN9 SERBP1 SERINC1 SERPINB7 SERPINH1 SETD1A SETD2 SF1 SF3B1 SF3B3 SF3B4 SF3B6 SFPQ SFXN3 SHC1 SHKBP1 SHMT2 SHPK SIDT2 SIGMAR1 SIN3A SKIC2 SKIC8 SLC12A4 SLC12A6 SLC14A1 SLC16A1 SLC18B1 SLC19A1 SLC19A2 SLC1A4 SLC1A5 SLC20A1 SLC25A1 SLC25A10 SLC25A11 SLC25A13 SLC25A17 SLC25A18 SLC25A19 SLC25A21 SLC25A22 SLC25A29 SLC25A3 SLC25A32 SLC25A4 SLC25A5 SLC25A6 SLC27A2 SLC29A1 SLC29A2 SLC2A1 SLC2A3 SLC30A1 SLC30A6 SLC31A1 SLC35F2 SLC37A4 SLC38A2 SLC38A5 SLC39A10 SLC39A3 SLC39A6 SLC39A7 SLC3A2 SLC40A1 SLC43A1 SLC43A3 SLC44A2 SLC48A1 SLC4A7 SLC5A6 SLC7A1 SLC7A5 SLC7A6 SLC9A6 SLCO4C1 SLFN11 SLIRP SMAP2 SMARCA2 SMARCA4 SMARCA5 SMARCB1 SMARCC1 SMARCC2 SMARCD1 SMARCD2 SMARCD3 SMC1A SMC2 SMC3 SMC4 SMC6 SMCHD1 SMN2 SMPD4 SMPDL3B SNAP23 SNAP91 SND1 SNRNP200 SNRNP27 SNRPA1 SNRPB SNRPD1 SNRPD2 SNRPD3 SNRPG SNTB1 SNTB2 SNU13 SNW1 SNX1 SNX2 SNX27 SNX3 SOAT1 SON SORD SORT1 SOS1 SPC24 SPCS2 SPCS3 SPG7 SPN SPNS1 SPTA1 SPTB SPTBN2 SPTLC1 SPTLC2 SQLE SRBD1 SRC SREK1IP1 SRM SRP68 SRP72 SRPRA SRPRB SRRM1 SRRM2 SRRT SRSF1 SRSF10 SRSF11 SRSF3 SRSF4 SRSF5 SSB SSBP1 SSR1 SSR3 SSR4 SSRP1 ST13 STAG2 STAT1 STAT2 STAT3 STAT5A STAU1 STING1 STIP1 STK25 STK4 STOM STOML2 STRAP STRIP1 STT3A STT3B STX7 STXBP2 STXBP3 SUB1 SUCLA2 SUCLG1 SUCLG2 SUGP2 SUGT1 SUPT16H SUPT20HL1 SUPT5H SUPT6H SURF4 SURF6 SUZ12 SYMPK SYNCRIP SYNGR2 SYNJ1 SYPL1 TAB1 TAB3 TAF15 TAF6L TAGLN2 TAMM41 TANC1 TAP1 TAP2 TAPT1 TARBP1 TARDBP TARS1 TARS2 TBC1D10A TBC1D10B TBC1D15 TBC1D22A TBC1D23 TBC1D4 TBC1D9B TBCD TBCE TBK1 TBL2 TBL3 TBR1 TCOF1 TCP1 TECR TEFM TENM1 TENM3 TEX10 TEX264 TFB1M TFCP2 TFIP11 TFR2 TFRC TGFB1 TGFBR3 TGM2 TGS1 THADA THBS1 THEMIS2 THNSL1 THOC2 THRAP3 THUMPD3 TIMM17B TIMM23 TIMM29 TIMM44 TIMM50 TIMP3 TK1 TKT TLN1 TLR5 TM9SF2 TM9SF3 TM9SF4 TMBIM1 TMC6 TMCO1 TMED10 TMEM126A TMEM14C TMEM165 TMEM209 TMEM214 TMEM256 TMEM263 TMEM33 TMEM43 TMEM67 TMEM97 TMPO TMT1A TMX3 TNIK TNPO1 TNS3 TNS4 TNXB TOMM22 TOMM34 TOMM40 TOMM70 TOP1 TOP2A TOP2B TOR1AIP1 TP53BP1 TP53RK TPD52L2 TPI1 TPM3 TPP2 TPR TPST2 TPT1 TPX2 TRA2B TRABD TRAP1 TRAPPC4 TRAPPC9 TRIM25 TRIM27 TRIM28 TRIM65 TRIP13 TRIP4 TRIT1 TRMT10C TRMT112 TRMT1L TRMT2A TRMT5 TRNT1 TRPV2 TSFM TSPAN8 TSPY1 TSPY9 TST TTC17 TTC27 TTI1 TTK TTL TTLL12 TTYH2 TUBA1B TUBA1C TUBA3C TUBA4A TUBAL3 TUBB TUBB2A TUBB2B TUBB3 TUBB4A TUBB4B TUBB6 TUBB8B TUBG1 TUBGCP2 TUBGCP3 TUBGCP4 TUFM TWF2 TXN TXNDC5 TXNIP TXNL1 TYK2 TYMS U2AF1 U2AF2 U2SURP UBA1 UBA2 UBAC1 UBAC2 UBAP2 UBAP2L UBASH3B UBB UBE2L3 UBE2L6 UBE2N UBE2S UBE3A UBE3C UBE4A UBE4B UBLCP1 UBR1 UBR4 UBR5 UBTF UBXN1 UBXN4 UBXN6 UCHL5 UCK2 UFD1 UFL1 UFM1 UGGT1 UGP2 UHRF1 UMPS UNC13D UNC45A UPF1 UPF2 UPRT UQCRC1 UQCRC2 UQCRFS1 USE1 USO1 USP10 USP11 USP14 USP15 USP19 USP24 USP31 USP39 USP48 USP5 USP7 USP8 USP9X USP9Y UTP15 UTP18 UTP3 UTP4 UTY VAMP2 VAMP7 VAPA VARS1 VASN VASP VBP1 VCP VDAC1 VDAC2 VDAC3 VMP1 VPS13A VPS13C VPS26A VPS29 VPS33A VPS33B VPS35 VPS37B VPS4B VPS51 VPS53 VRK1 VRK3 VSIR VTA1 VTN VWA8 WAPL WARS1 WARS2 WASHC4 WDHD1 WDR1 WDR12 WDR18 WDR3 WDR36 WDR4 WDR41 WDR6 WDR62 WDR74 WDR82 WEE1 WWP2 XAB2 XPO1 XPO5 XPO7 XPOT XPR1 XRCC1 XRCC5 XRCC6 XRN2 YARS1 YARS2 YBX1 YBX3 YIF1B YJU2 YME1L1 YTHDF1 YTHDF2 YWHAB YWHAE YWHAH YWHAQ YWHAZ ZC3H18 ZC3HAV1 ZC3HAV1L ZC3HC1 ZCCHC17 ZDHHC5 ZFC3H1 ZMYM3 ZNF140 ZNF326 ZNF512 ZNF609 ZNF622 ZNHIT6 ZW10
